Gene lists read by software from the paper's tables and supplementary files (Rummagene). Names were converted to human gene symbols, whatever the organism studied; row order is not kept.

Genes (1727): NPC1 RBM10 PGS1 FOXP4 ARHGEF10 DHFR FKBP4 GJA1 MEX3A MED25 FGFR3 PGLS H1-1 TRMT10C TANGO6 MXRA8 VPS41 HMGB2 DNAJC25 GNB4 ZNF185 VPS33A ACOT2 NDUFA7 TXNDC11 MCC LOXL3 VAMP2 PBK ADD3 ABCD4 MID1 CDC27 ANKRD11 TMX2 EIF4A2 GNA12 EIF5B SYNPO YBX1 NDUFS6 KIF21A PPP2R2B COX14 IQGAP3 SPTBN2 MATN4 FANCI STARD10 RRBP1 NECAP1 BACC1 PML BECN1 ACCS HADHB DUSP23 TADA3 HAUS4 ELP5 ASNS RPL7L1 VAC14 CDCA3 SBSN CHD8 ATP11B TOM1L1 NHSL2 AP3M2 CDK4 ALDH4A1 RB1 DIABLO MYO15A FRMD4B EFR3A CTSA KIAA1671 LMNB1 TRA2B SEPTIN14 PTPN13 PSMD7 ARL6 ATP13A3 PIAS3 FAM32A TAP1 MPC2 ATP5F1D ARFGEF2 LYPLA2 TCTN1 IFI35 CLK3 TDG IRS1 TARS1 PDK3 G6PD ACO1 SACM1L PCGF1 SUMF1 ATP9A GOT1 SDE2 CNNM3 BCAR3 ZNF143 GLRX MSH6 KIFAP3 PTGR3 TOPBP1 RAPGEF6 PURA GNE FBXO42 GALK2 LRRC8E MED15 TOM1 RXRB MEA1 SLC27A4 EPHX1 SPTY2D1 RAI1 ARL6IP5 CCDC61 AP5Z1 PRDX2 AAMP IRF7 CBX3 KIF23 ZNF281 HERC2 CRB2 EDEM2 TSG101 NDUFA8 VPS45 GCC1 METTL1 NEK6 PRXL2A HSD17B10 NANS KRT5 ABHD6 SLC25A3 MTMR10 RAVER1 GALNS SDF2L1 KIF14 ABCF3 TMEM106B TMSB10 COPE CISD3 SLC25A20 GRN CRLF1 ZNF512 MAPRE3 DPM3 VAMP7 BAG2 AAMDC RNF13 CUL9 IGF2BP1 TMEM205 PCYT1A TBCE TGFB3 HSPBAP1 TACC1 PRDX3 TSC22D2 ARG1 NRF1 PGM2 ARL1 SVIL BNIP3 ZMYND8 ARRB2 ATP13A1 NDUFV1 DIPK1A UNK CEBPB SLC9A1 ZFX CPSF3 DNMT3A NDUFS3 ASB6 SRA1 SMARCE1 FBXL15 USP15 SPIN1 C9orf78 CDKL5 RRAD SLC4A7 GNB1L CD2AP CHMP1B ICA1 USP53 DNAJC21 NCEH1 SDAD1 TST SP1 CUL7 SEMA3E SDR39U1 NMT1 ABCF2 ENOPH1 FAM171A2 ODR4 PARP2 HK2 ARHGEF18 PIP4K2C MME CDC42BPA CBX1 POLR2I IGF1R UGDH ABCD1 HSDL1 TYRO3 PARP3 ESRP2 LRP5 S100A13 VWA5A PITPNC1 KCTD18 RBL1 CGGBP1 BAG1 ALDOC COL5A1 XYLB GPSM1 NSD2 LTF CHM OSCP1 PI4K2A ICMT CS CTH UBE2E2 RFC3 GINS2 ATP2A3 CCZ1B NSMCE4A RNPC3 PRKCA PNO1 STXBP6 ALDOA PPIC SLC7A1 SLC25A5 PIH1D1 RPS6KA2 GPN3 ERO1B EIF1AX PKD2 GABPB1 CAVIN2 HERC4 NFIB LCLAT1 ELF2 COQ7 PPT2 ABCB10 ATP7A ENPP5 CNOT6L ATP1A1 ABCB6 RWDD1 PKP2 HAUS3 SMC1A SHCBP1 SGO1 KDM2B SARNP PC HSDL2 ZNF148 DCTN5 ATM IQCB1 TAF5 UBQLN2 GPX8 ANGPTL2 CLPB AKR1B10 RO60 SPOUT1 ASDURF ANO10 TPT1 ARFGAP3 DNM2 GMDS PSAP RENBP UBE2N GKAP1 PPFIBP2 ISCA1 PPIL2 ARHGAP12 HEXB KIF11 ERO1A PRMT5 FAM169A MYO6 RCOR1 SEL1L SLC23A2 SLC44A2 ABCA5 UQCRQ FAM168A GMPPB UBR7 PPP1R37 TPM2 TERF2IP LRCH4 TANC1 SPDL1 NCOA6 C1GALT1C1 RASSF1 CCDC124 MPHOSPH10 CCND3 HK1 ATF1 MAD2L1 RNF2 TEX10 VANGL1 HLCS TCF25 NF2 CCDC85C MRPL45 MSANTD2 HID1 CTDSPL2 CARD19 TUFT1 TCAF1 RPF1 KRT31 HMGN2 ASF1B ADAMTS1 RIDA KCTD5 SPACDR STK4 WASL DCAF6 COXFA4 DHRS1 IRF2BP1 ANGEL1 FADS2 ZFAND2B KNTC1 PMVK SMC6 CDC123 LRP1 APP DSTN STXBP1 SH3BGRL EEF2K PREB RAB7A DICER1 CDKN1A MCU SP3 ITGA6 NAPG SKA3 KIF2C FHL1 LIG1 DEK CAMK1 NIT1 OPLAH FRAS1 LSM6 SSBP3 LPP DDX10 ADAM9 MRPS24 ZFAND1 LARP4B RAI14 ARL3 ATP6V1H STK11IP USP36 CLCN6 ATP1A3 CHEK2 SCARF2 MCM5 PBX2 PDK1 CPE CAB39 SH3BP5L CDK6 KRT83 HSFY2 FEM1A DDX17 MBLAC2 SSBP1 HSD17B12 EGFR ITGB1BP1 LDHD GATM GLS RIPOR1 GINS3 SH3BGRL3 TRAPPC13 GSR BLVRB CUTA DIXDC1 SDC2 TK2 KIF22 SNRPE RIMOC1 KIF4A KIF20B BET1 LRP8 RPS21 SYNJ2BP RP2 SPTB MAGI3 MSI2 LIMD2 THBS3 VRK1 ATRN RBAK TSC22D3 TBC1D10A ALKBH1 BGN SPC24 AP3S2 UBXN1 NCKIPSD KLHL15 PYGO2 RBFOX2 PIGN NFIC KLC2 FCSK CCDC6 AFAP1L2 RIOK3 RASGRP3 DNAJA1 PHLDB2 SLC27A1 TONSL TINAGL1 ZNF609 ERI3 ACBD3 CHORDC1 CALHM2 PAFAH1B3 POLR2L RMDN3 TUBB2A APLP2 CDKN2D PSENEN SNX9 PTP4A1 BRK1 KAT5 CMSS1 ACOT9 FOXP2 C5orf24 DSC1 RHBDF1 PSMD9 PCYT2 SDHB TOR1A TSPAN13 MAPK8 ATG12 MRPL23 STN1 QPCTL CIRBP DOCK1 B3GALNT2 ADGRV1 HMOX1 XPOT ACSL4 PISD GLTP MAPRE2 MIF PDHA1 MAP1LC3A PLEKHA7 BTF3L4 MGMT TSLIG3A NR2C2 CA5B MTARC1 NEO1 MYO1B NENF NCAPD2 USP32 NDC80 SIN3B LACTB EXOG AKAP7 DENND6A ZMYM3 KRT7 SECISBP2L TWF2 ZNF592 SLC4A2 HACL2 GINS1 ENO2 MT-ND4 FAR1 ZZEF1 CHTF18 APPL2 FAT4 UROD SH3GLB2 ERCC6L ARHGAP21 NEU1 NCCRP1 SLC6A6 RABEP2 COX7C BPGM NSDHL GNG12 KRT78 KLF5 GPT2 SLC25A30 XPR1 LLGL1 CHP1 ENY2 PACS1 GOLGA1 TENT4A IVD AMPD2 ENO1 H1-5 PHF8 POLR2J SCAMP2 NCAPG2 AHDC1 POLR3F NKTR BCR EI24 RPL35A RCOR2 AAGAB LCMT1 ZNF644 PTPN1 SMC4 LDHB RIMKLA SMTN NOB1 SMC5 ZFPM2 ZC2HC1A ABTB1 NPLOC4 DAP3 PIAS1 FTH1 TSPAN3 PSMD5 CD36 CYP51A1 GSS UBXN4 TACC2 MTHFR KRR1 DOCK9 L2HGDH NFYB RPL11 IPO13 MLH1 SFR1 SUOX DDX39A ELMO3 KAT14 PPA1 TRIOBP BAIAP2 KDM1A GBA1 PBXIP1 OPTN TLN2 LOXL4 NDUFS5 CRIPT SETD6 DIPK2A TCIRG1 ING3 UBE4B IRS2 SAP30 E2F4 PARP1 STX6 PLEKHH3 ACOX3 BLTP3B PHF3 NDUFS1 DYNC1LI1 PRKG1 ACADSB CDSN CCDC137 YIPF3 TFE3 SFXN1 TRIM36 FCHSD1 RTN4 ZMYM4 BAG3 FNBP1L NCALD UNC5B NAGA RBM17 TXNIP COPS7B POLA1 LRCH1 RFC5 DCLK1 MRPL41 CNOT6 RBM28 CHMP2B KIFC1 CNPY4 PELO SDCBP ZCCHC8 LRPAP1 APOOL NUBPL PALD1 MRPL11 PHF23 WDR45 MED19 CHSY1 VCP THNSL2 TMCC1 SMIM12 BCL10 GALK1 SHB PPME1 POLR3K ERMP1 SNX15 SMPDL3B SGF29 RPS6KA4 PLK1 SLC5A3 ZNF277 TMEM167A SEPTIN9 SUMO3 ANXA5 LGMN MND1 MRPS7 MRPS28 STX11 ACTBL2 TPRG1L HRNR NFYC PLEKHF2 MSL2 MAGEB16 CDK5RAP3 SLC12A9 DTNA JADE3 TMLHE RAB3C SLU7 CLTB TAF4 EXOSC8 HDAC3 TAF12 FAABTP MASTL TMEM87A MEX3B TAF6 PTK2 YBX2 ARID4B LIN54 ST3GAL4 QKI NFIX MRGBP TRA2A HACD3 PRP4K PHLDA1 RPS12 ESRRA DCAF15 PSIP1 SYNPO2 TAOK2 NFKB2 SELENBP1 MAT2B H4C16 OGDH VASP TMEM214 MRPL34 GFM1 HDAC8 H1-2 NMD3 CCDC50 HEG1 BCL7C PRC1 ARHGEF11 MAP1LC3B2 GPRC5B NSUN4 RACGAP1 SUB1 SEC61G NOSIP BRD3 GATAD1 COG7 CCDC88C MPC1 NDUFAF3 POLR2J3 RXRA ATG16L1 LARS1 ACAA2 EIF2B4 ANXA1 KRT6B RAB11FIP2 CRAT PGD EP400 HPS6 NIT2 PSME1 ARVCF HAGH IPO8 MLLT6 GET3 ARL8B NT5DC3 COL12A1 TMEM33 EED OXNAD1 SIN3A CPD NAGLU FLRT3 LMO3 ITGAV CPSF4 ZMYM2 ST6GALNAC1 TCEAL4 RPS28 RPP30 LGALS3 ACSS2 CETN3 WEE1 H1-4 RHOBTB3 TBL2 TOP2A GNS TMEM160 ZFHX3 ABHD17B MLLT3 PDE4DIP ELOA RSU1 TKT PRDX5 MKI67 AKIRIN2 OSBPL5 GABARAPL2 CAST CNN1 TCAF2 SCAF1 CTDSP2 MITD1 NQO1 SGSM3 NUDT4 GOT2 TAF7 LYRM9 TES HELB SS18L1 FAM3A LENG1 ITPA MAP6 KAT7 AKR1B15 CNTN6 CDK5 AIDA ZNF292 ACO2 SNX17 EVPL RAPGEF1 EEF1E1 ALB GSTA5 CDCA8 NSUN5 ZSWIM8 SGK3 NDUFAB1 PRKD1 ATG2A GSN TLE1 LDLRAP1 KIF20A ARMCX3 DENND2D UQCRB SUCLA2 MCM4 MCM3AP INCENP DGKA RAB6C SMC2 BCL2L13 HSPB1 SNTB1 ING2 CBX4 MRPL17 RRP12 NR3C1 HSPA2 CRYBG1 TK1 RND3 NUDT2 CERS5 WDR1 B3GALT6 PALM2AKAP2 NFU1 PSMD8 SELENOT SIGMAR1 RASSF5 STAT2 YIF1B UBL5 TRAM1 PEAK1 DVL1 CSAD APIP PDHB ATP6AP2 SNX16 ERBB4 TLE5 PAK4 TGM1 TSPAN15 THG1L EIF2B2 CCND1 CNP CDIN1 CARHSP1 NEDD4L TXNL4A LRRC45 SLC25A24 CFAP418 CDC45 KIAA0319L COTL1 AASDHPPT EXOC3 ITCH STMN1 NFRKB AFF4 WDR47 MAGED2 MPDZ MRPS35 ABCB7 CASTOR2 PACS2 OTUD6B RABL3 EPB41L2 C11orf98 PPIL1 DSCC1 TOB1 ELAPOR2 NFAT5 MARCKS NRAS FBXO2 MINDY3 ARHGEF25 KPNA2 HOMER3 ETV6 MICAL2 ARF6 SRP14 RGS3 GDE1 FANCD2 RPS24 UGT1A6 SET RNF167 ATP6V1C1 ZDHHC3 HSPA4L APBB1 CDC42EP3 FIP1L1 FASTKD5 BDH1 VLDLR RNF114 AGPAT3 CDK14 ZCCHC17 PHYHIPL WWC2 DTNB TUT4 RSF1 CASP9 EMSY HSF1 CDK5R2 ZNF668 RPA2 CA3 SCARB2 CERS2 BAZ1A THEM6 TMEM11 ATP1B1 RASAL2 SEMA3C CCN1 SMCR8 RNF10 CAB39L UBA1 TNIP1 USP20 OSTF1 RAB23 ANK3 SPRY4 FAH TOE1 ZNF106 ACADM TPD52 NAT2 DAB2 CIP2A VAT1 TSFM FNDC3A NFX1 RRAS2 MNAT1 ZNF48 KIAA2013 S100A4 ARMC6 METTL26 SUCLG1 ATP5IF1 SDHA EML3 AGRN CD276 PYGM GPS2 PTMS ORC5 ERI1 CIT NUSAP1 KDSR PCDHGC3 TMPO CHN2 P4HA3 EEF1D VPS37C RPL8 CRYAB RPS9 FNDC3B GPATCH11 LARGE1 EMC1 CDC42EP4 DPP8 POP7 RIPK2 DHFR2 PDZD11 NHERF2 STX8 CACFD1 SBF2 HIRIP3 SMARCD1 BZW1 POLR2D TSPYL1 TLE4 PIR KANSL3 CUTC FECH HIP1R RNF185 PIP5K1A S100A16 SLC4A10 TM9SF2 XRCC4 ATL2 NPEPPS ACTR1A WWOX PHLDB1 TRIO PDIA5 GHITM SHISA4 ORC1 KDM2A WDR36 PLPP2 SSR4 SH3PXD2A ATP2B1 VTI1A TTL GTF2A2 KIF18B NKIRAS2 CIAPIN1 ZNF318 POFUT1 QSER1 RAP2B LPCAT3 CELF2 GAA CA9 UQCRC2 TNS2 FIS1 PPP2R5B DHX29 FGFR1OP2 PBX3 SSNA1 ANLN GALM DCD DXO ACAA1 ATP6V1A CEP55 CEP170 LTBP4 MINDY2 PIK3CB RSL24D1 PBRM1 PCOLCE2 LRRC47 UAP1L1 AKR1B1 LSM14B CAVIN3 NARS1 IFT56 TAP2 TTLL12 NCOA3 SEPTIN8 TMEM131 SHTN1 NPC2 PIK3R4 SEC11C PGAM5 MRPS23 AOAH MYL12B TCF7L2 ACOX1 ZFP91 IDH3B PNPLA6 NCOA2 TMBIM6 CALML5 TRABD DPF2 KRT71 ROMO1 MBD3 WDTC1 KMT2C MBTPS1 FURIN TUFM FGF1 SLC12A2 DPCD PIGU RPA1 DPYS TGFBI CYSTM1 ITGA5 CHMP2A PIGB CALCOCO1 RAB40C GCLM NDRG2 EHMT2 TPD52L2 TRMT11 CLCN3 FOXK2 NUCB1 DNAJC17 PPCS PHIP ATP10D RECQL LMBRD2 CHPF2 SPAG17 TGFB1I1 MAST4 CAPN1 ATP6V1E1 ERAL1 AMOTL2 FLNB LRBA GPD1L KIFBP PSPH LSM11 MRPL38 SESN3 SURF4 UBE2D1 DEGS1 RAD1 TBC1D2B ZWILCH WDR81 ATF2 TCF20 ASPSCR1 HAX1 AP3S1 CEPT1 DIS3 ISCU COL5A2 NUP210 PAPOLA KIF3C HDAC5 TNRC6A SCAPER HIP1 RAB30 BLM WASHC4 DCTN3 EVI5 CLIC4 B4GAT1 PRPF38B S100A6 JPT1 ALDH3A2 CCNDBP1 ATP6V1G1 SLC2A1 TBL1Y SMN2 CASP2 PGRMC1 AURKB USP4 KRT16 NIPBL ANXA4 VPS39 NPTN POC1A GABPA ATAD3A LTBP3 AHSG KARS1 NIBAN2 EPM2AIP1 RALY STXBP2 PFKFB4 UGT1A9 MAP3K11 AMPD3 PHF24 ATF7 GAPDHS ACP6 RASSF7 ATP6AP1 GSTA4 CHD9 SETD2 KRT9 FHL2 UBE2T DFFA POLB ME1 L3MBTL2 GIGYF1 GTPBP4 BCORL1 WNT5A RNF220 PFKFB1 SMPD3 MSL1 ABCA3 OLFML3 UBTF MBNL2 SERPINI1 CAPG THBS1 PSMB8 ETF1 NCSTN HADHA FBXL6 B4GALT7 RBM8A MOB4 PMM1 ZBTB20 FAM114A1 CCNB2 ADNP2 TDP1 SP2 SERPINB6 ZCCHC3 TOR4A MAGI1 CHMP4B ADH5 TNS1 DCPH1 POLR3H RPS18 SUN2 CENPF RPE SNX21 ARL14EP ITM2B CCNB1 MRPL3 KRT6A ARHGAP29 EPHA2 CDC34 ADRM1 FSTL1 ALDH9A1 RBSN HSBP1 MYRF HELLS ABCC4 LMNB2 MCM3 PALLD PHF2 EPS8 SLC25A1 RIPK1 RAB3GAP1 ZFAND5 PFDN1 PYCR2 ATP5F1E F11R SRXN1 RFC4 TNFAIP3 PPP2CB CARNMT1 ABCC1 ANO6 LEMD3 STON2 ASL CEP135 EIF2B3 FLCN PDPK1 AUP1 AJUBA HARS2 XPO1 TOMM5 KCNA5 MTO1 POLD1 TUBB3 UPF3B MEF2D RNF5 FTSJ3 LMO4 EHD2 ARMCX2 MADD RTF1 AHCYL2 AKT2 SNAP91 MRPL2 VPS29 HSPB8 ATXN1L DNAJB4 ATP5PO NUFIP2 NAA38 OPA3 EIF2AK3 UBE2D2 NASP DUT DBT MCM2 FRMD8 SGMS1 UNC45A LATS1 RBMXL1 ARF5 TPST2 ADA SLC61A1 DNMT1 NUP58 MVP LRRC41 ACKR3 PEX16 TMEM263 HSPA9 NOC3L UBL7 UVRAG HDAC7 DCK RAB22A UFM1 ETHE1 NOL3 FN1 CYCS MORF4L2 RAB3GAP2 SRSF9 YKT6 RTN3 RGMA ACTG1 DYM MYO3B VEGFA KRT14 CCN2 PSMD13 WDR90 PEX11B COBLL1 GRB2 EBNA1BP2 ARL5B GLB1 SCYL1 NDUFS8 TOP2B CLTA PDIA3 SH3PXD2B OGDHL MED13L CHID1 SPATS2 RFC2 ATP6V0D1 PPP6R1 PGP BCAS3 EIPR1 NT5C3B CGNL1 EIF5 NPNT GTF2E2 EIF6 PRMT3 ADAM10 TAX1BP3 DNAJB12 ACTR8 AKR1E2 GTF3C1 VEZF1 SEC61B HMG20B TNS3 DOHH GAB1 PSAT1 ARMC9 KIF15 GLT8D1 LZTR1 DDI2 ATP6V1D ZNF385A GALNT10 MCTS2 AK1 WNK3 YY1 LEMD2 GNA11 CDYL2 DRG2 ATP6V1B2 DDX54 CDK1 SMC3 ALDH1A2 GALNT15 RRM2 HSPH1 GRPEL1 NIPSNAP2 ABCC5 ZFR INPP1 LNPEP PDCD6IP INSR NUP37 TIA1 MYO1D TMEM129 OPA1 OGT SLC33A1 SAFB2 IGFBP7 EHD4 THADA MICOS13 PALS2 SRBD1 LGALS7B SMPD2 IRAK4 EGFL6 TPX2 DIAPH3 EFL1 HHEX CPEB4 CBR1 NDUFB3 PNPLA2 N4BP1 PHF14 DNAJC16 ABHD4 AHCYL1 PLCE1 SMPD1 WASHC5 VPS11 RBBP6 ATF6B MAFG PPP1R21 NMT2 MTM1 TSR3 ABL1 MYADM ARK2N C1orf198 STBD1 PXDN B3GAT3 ATP2C1 RHOB RCC2 OGFOD3 MAP4K5 CLPTM1 IVNS1ABP CERS6 NDUFS7 CALR3 OS9 DEPTOR AKR7A3 IL1RAP RPS6KA1 TBC1D8B RAD51 CCP110 RNF14 TRIM47 EIF2D SLC39A6 NSMAF DNAH8 EDEM3 TIMM17A GATB SSH2 CTDSP1 MPP7 PCOLCE RHOU SIDT2 SHMT2 SCYL3 INTS8 LETM1 CASP3 RPL35 GOPC NDUFA3 ZBED6 RAB13 SAPCD2 ENO3 LRRC40 PAM16 ORMDL3 TREX1 VPS28 PIK3R3 TXN AASS GPD1 FNBP4 C15orf61 EIF2AK4 ZC3H7B KDM5B PPAT NT5DC2 UHRF1 H2BC18 AP3D1 HSPA1A SLC6A8 CAP1 HSPA4 USF1 ADSS2 C8orf82 PIP4P1 PIGK SASH1 ATP6V1F OCRL
Column: 13059_2026_4227_MOESM2_ESM.xlsx-Supplementary_Table_S2-Table_S2_Differentially_expressed_proteins_between_138mM_Glucose_Mannitol_group_and_Control_group

Genes (174): AFG3L2 NDUFS3 MFN2 NDUFC2 NDUFA5 TOMM22 ATP6V0C UQCRB ATP5ME IDH3A RETSAT SLC25A3 MRPS11 ATP5F1B IDH1 MAOB ECHS1 NDUFA3 MTX2 BCKDHA COX7A2L SLC25A5 FDX1 PHB2 GOT2 COX6B1 NNT NDUFS7 DECR1 UQCRFS1 TIMM9 GPI IMMT HADHB COX6A1 TOMM70 ATP5PF PRDX3 MTRR NDUFV1 FH CYC1 NDUFA2 NDUFV2 ATP5MF ATP5F1C CYB5A ATP6V1D OXA1L NDUFS2 NDUFB8 SLC25A12 IDH2 COX7B ATP5PO MGST3 NDUFA8 AIFM1 SDHC UQCR10 IDH3G ACAA2 COX5B TIMM8B TIMM50 NQO2 LRPPRC NDUFA7 MRPL15 CS TIMM13 NDUFA6 COX6C COX4I1 VDAC1 ATP5PB UQCRQ DLST BDH2 COXFA4 SUCLA2 NDUFS4 ACO2 RHOT2 COX7A2 ETFA DLD PDHB UQCR11 ATP5PD ATP6V1H PDHX TCIRG1 CYB5R3 SUPV3L1 MRPS30 POR DLAT CPT1A COX8A CYCS ACADSB SLC25A4 ATP1B1 MDH1 POLR2F ABCB7 HADHA MRPL11 NDUFS1 IDH3B UQCRC2 VDAC3 LDHB GPX4 ATP6V1C1 ALDH6A1 HSD17B10 ETFDH ACAT1 NDUFB6 MDH2 ATP5F1D TIMM10 NDUFA9 SDHD PMPCA MRPS15 PDK4 NDUFB5 LDHA CASP7 NDUFB3 OPA1 UQCRC1 NDUFB4 ECH1 OGDH BAX ACAA1 SDHA ATP6V1G1 ATP6AP1 NDUFB7 RHOT1 SLC25A6 PDP1 ACADVL SLC25A11 OAT SDHB ATP5F1A ECI1 ACADM GRPEL1 GLUD1 ETFB COX5A NDUFS8 ATP6V1F MRPS22 UQCRH COX7C HSPA9 VDAC2 ATP5MG PDHA1 SLC25A20 HTRA2 NDUFS6 ATP6V1E1 NDUFAB1 NDUFB1 SUCLG1
Column: 13059_2026_4227_MOESM2_ESM.xlsx-Supplementary_Table_S3-Unnamed_1

Genes (621): GLB1 SEC61B TARS1 NCOA6 LEMD2 DCPH1 DOHH TRA2B ZFAND2B POLB EXOSC8 PYCR2 LARS1 NQO1 HSDL1 F11R RPS24 CHMP2A DNAJC21 SPTBN2 LRPAP1 SPACDR AIDA EIF6 ORC5 CHN2 COPS7B ZCCHC17 GCC1 CIAPIN1 ARF6 TUFM POLR2D PDIA3 YKT6 NMT1 PYGM EIF2AK3 WDR47 SUCLA2 APPL2 CAVIN3 PCOLCE YBX1 ABCD4 OSCP1 RNF220 SFR1 METTL1 LPP SLC4A7 EGFL6 RND3 SURF4 KIAA1671 DHFR2 NT5C3B APOOL BCORL1 STX6 ATP9A POLR3F UAP1L1 KIF14 PTK2 LMO3 LIN54 GFM1 DDX10 RIPK2 SLC4A10 ICA1 RPF1 ABTB1 C1orf198 DPYS BAIAP2 SHISA4 SLC12A2 PEX11B KCTD5 PDE4DIP OLFML3 TDG LOXL3 RBL1 PACS2 PPP2R5B PCGF1 GPN3 MPP7 YIF1B RPS18 HDAC8 ERI1 USP15 NSDHL MYL12B DHX29 CUTC TENT4A MED25 NUBPL SERPINB6 AAGAB THADA TUBB2A TRAM1 ZFP91 L2HGDH NAPG ABCC4 TRMT10C CUL9 PAM16 KARS1 PLEKHF2 FRAS1 SCYL3 ACAA2 LRRC41 CASP3 SMPD3 CCDC6 YBX2 TMEM131 TMEM167A ATL2 PDZD11 FCSK ITGA6 CDC45 XPO1 LSM6 LRP5 PNO1 SH3BGRL ERO1A PPIL1 MAP4K5 SHB CDK5RAP3 ITM2B CSAD RBM8A TLN2 ALB ST6GALNAC1 MEX3B UQCRB CCNB2 ATF6B USP4 IRF2BP1 CEBPB PDIA5 SDCBP DYM SP1 TAP1 SSBP1 RNF10 SNX16 CD276 SLC25A24 NCOA3 OPA1 PISD NCKIPSD MLLT3 ISCA1 SH3PXD2A SSNA1 GOLGA1 TRIOBP PML GMPPB S100A6 MYADM ZMYND8 CASP9 RAB3GAP2 SLC25A1 SLC27A4 ATP1A3 MPC1 ARL1 DNAJC25 LGALS7B BCR SPAG17 PHLDB1 CDCA8 CCDC124 EIF5B PTMS AKT2 TMPO SERPINI1 RRP12 PRDX5 SETD2 SMPDL3B RRAD HADHA KMT2C SMC1A CAPN1 GAA SEC61G KRT7 CLPB KRT71 MATN4 UNC5B KPNA2 PIR ARRB2 MCM4 TBC1D8B FRMD4B NIT1 ZNF185 ARF5 PRP4K ARFGEF2 UBL7 CACFD1 FAM168A PPAT ZNF143 CDKL5 CBX1 SDAD1 IRS2 BCAS3 SMN2 PREB CPEB4 NDUFB3 SNTB1 SH3GLB2 STK4 SFXN1 ENY2 TTL MAFG NUSAP1 ACO2 UGT1A6 SASH1 TRIO EPM2AIP1 HOMER3 SPIN1 FGFR3 CRYBG1 IGF2BP1 ARMC6 ITCH MME TLE4 CS LTF FHL1 ANXA5 HEG1 MYO1D DNAJC17 NF2 ACBD3 TSPAN13 PKP2 ARK2N ATAD3A MCM3 TRMT11 ARHGAP21 PRDX3 MPC2 DUT SMC4 NSUN5 NIPBL GSR SPTY2D1 BLM ABCB6 CAVIN2 CYCS BGN SEMA3C DHFR CCDC137 UNK MRPL38 TANGO6 CNOT6L PDHA1 TBC1D2B SHMT2 ZNF512 PHF3 TMEM33 MRPL45 FEM1A SP3 UBE2N CNP MEX3A RAB13 SLC27A1 OPTN NCCRP1 NPNT FOXP4 TOR1A CAMK1 EML3 SGO1 WDR45 LDHB VPS45 DIPK1A ACTR8 RPL7L1 HAX1 AHSG ATRN RIMKLA RSF1 RTN3 ANLN FNBP1L MRPL41 SCARF2 WEE1 SUB1 GTF2A2 NDUFA7 JADE3 NDUFV1 MRPL17 CARNMT1 CHID1 SARNP NDUFAF3 RFC2 N4BP1 ABCB10 USP53 TSLIG3A GNG12 RNF5 CELF2 GPS2 UBE4B ZFAND1 COL12A1 SEPTIN14 SH3PXD2B PPME1 NAA38 NPEPPS HMOX1 DIS3 RGMA WDR36 NMD3 EPHX1 MINDY3 GHITM EEF2K SMPD2 GNE ANXA4 LCMT1 GCLM VTI1A RPP30 TMEM87A CIRBP ACOX3 WDR90 PSMB8 RIPK1 PCDHGC3 ANGEL1 DSCC1 POLR3H SLC61A1 DEGS1 SYNPO PPIL2 SETD6 JPT1 MSI2 KIFAP3 SET TPST2 TYRO3 PSAT1 CCDC88C PARP1 TCTN1 DDI2 CERS2 BAG3 HADHB MICAL2 COL5A1 INPP1 EDEM2 ZZEF1 EBNA1BP2 ELAPOR2 GTPBP4 PHF14 KCTD18 FIS1 RNF13 DGKA TCF25 NFX1 CLCN3 SMARCE1 SMTN RPL11 PSMD7 TMCC1 STXBP2 RPS21 TST ABCA5 ZNF668 ATG2A TMX2 CCDC50 RHBDF1 KIFC1 SRA1 CCNDBP1 CAST RPS9 FNDC3B KIF21A NSUN4 IPO8 MCM5 HSPA9 HSDL2 RASSF7 ERMP1 APIP CDK5 RRBP1 TPT1 BET1 POLR2L GAB1 RCOR1 NUDT2 MYO3B NIPSNAP2 TNIP1 EIF1AX BRK1 SLC12A9 TONSL ITGAV KIFBP NDUFS8 FKBP4 MCU VPS29 GOPC RAB3C RIOK3 BAZ1A KDM5B TXNDC11 TXNIP LDHD TM9SF2 PHF8 RWDD1 C15orf61 CPE SMC3 EMC1 POC1A CDKN2D EEF1E1 RASSF1 DDX54 STX11 IPO13 CEPT1 GNA11 TCIRG1 PMM1 SCAPER TRAPPC13 TSC22D2 ARL3 RPL35A LENG1 HELB RNF14 ARL6IP5 NEDD4L HACL2 GKAP1 PPA1 HSF1 PSPH TNS2 ETF1 MNAT1 HSD17B10 PRC1 SUCLG1 SLC7A1 VAMP7 HDAC3 DTNA RBMXL1 OGFOD3 CASTOR2 NDUFA8 SLC4A2 LZTR1 AFF4 HLCS SRP14 MEA1 RAD51 VPS37C ABHD6 C11orf98 ERI3 PIAS1 ZBED6 ADAM10 PDHB DIABLO RALY AUP1 SLC44A2 ATP6AP1 FAM32A DCTN5 DNAJC16 TNS3 CDK5R2 AASDHPPT PSME1 MIF AMOTL2 E2F4 CHEK2 ATXN1L TPD52 PRPF38B LARP4B GOT2 MCTS2 MAPK8 PHF24 ARL6 SPATS2 PIGB BECN1 NDUFA3 SUN2 TMEM205 ATF1 ING2 DNAH8 CDCA3 ARL5B WWC2 ARL14EP GINS1 EP400 PBXIP1 NDUFS1 TERF2IP NDUFAB1 SCAF1 RAI14 DICER1 TRABD KIF22 PDPK1 RPL8 HIRIP3 TDP1 FASTKD5 FTSJ3 GPD1 B3GAT3 MAD2L1 PIK3R3 NKTR SECISBP2L RFC4 PEX16 METTL26 OTUD6B WNT5A HSPA4 SLC33A1 ARHGAP12 XPR1 ICMT ATP7A RRAS2 CD2AP ACO1 RBAK
Column: 13059_2026_4227_MOESM2_ESM.xlsx-Supplementary_Table_S4-Table_S4_Subcellular_location_of_glucose_unique_DEPs

Paper: PMC13721610
